Paper: PMC4614841
Source: Rummagene, which extracts columns of genes from supplementary tables. Genes are given as human symbols even where the study used another organism, and not in the table's order.

Column: srep15559.nxml--Unnamed_0
Caption: mean expression of the co-stimulatory molecule CD80 on DCs was significantly increased by 34% (**Table 1**)  MSCs only mildly affect co-stimulatory molecule expression of LPS-stimulated DCsPercentagesCD80CD86CD40OX40LCD30LPD-L2MFI
Genes (6): C11orf65 CD40 CD80 CD86 PDCD1LG2 TNFSF8
